Paper: PMC11307040
Source: Rummagene, which extracts columns of genes from supplementary tables. Genes are given as human symbols even where the study used another organism, and not in the table's order.

Column: cbm-40-cbm230337.nxml-Table_1-Name_of_gene
Genes (5): CSGALNACT2 GINS2 IL36G SPINK6 TMEFF1

Column: cbm-40-cbm230337-s001.docx-1-Name_of_gene
Genes (59): ACOT7 ARAP3 ARHGAP11A ASF1B ATP1B3 C1QTNF6 CDCA4 CENPL CPA5 CPNE8 CPXCR1 CSGALNACT2 DBF4B DCBLD1 DDX60 DEPDC1 DIAPH3 DLGAP5 DNAH17 DSCC1 DZIP1L EME1 ERCC6L FGD6 FLRT2 FOXS1 GARIN1B GINS2 GINS4 GUCY1B1 HJURP HMGB3 IL36G KIFC1 LPCAT1 LRRC15 MND1 NUSAP1 PNPLA1 PRIM2 RAI14 RDM1 RELT RGS20 RPL39L RTBDN SCUBE3 SHCBP1 SPAG5 SPINK6 STK31 TAF1A TIPE1 TMEFF1 TOX2 TREM2 UBE2T USP18 ZBTB32
